Source: Rummagene, which extracts columns of genes from supplementary tables. Genes are given as human symbols even where the study used another organism, and not in the table's order.

Genes (32): DAZAP1 FUS HNRNPA1 HNRNPA2B1 HNRNPC HNRNPF HNRNPH1 HNRNPK HNRNPL HNRNPM HNRNPU KHSRP MBNL1 MBNL2 PCBP1 PCBP2 PTBP1 QKI RBFOX2 RBM15 RBM22 RBM25 RBM39 RBMX SFPQ SRSF1 SRSF2 SRSF3 SRSF5 SRSF6 SRSF7 SRSF9
Column: 13059_2019_1869_MOESM2_ESM.xlsx-Activated_exons-Factor
Caption: after knocking down or overexpressing individual splicing factors across different cell lines were analyzed [**2**]  Additional file 2: Table S2. List of exons activated by each analyzed splicing factors and lists of the GC-exons and AT-exons

Genes (8): SF1 SF3A3 SF3B1 SF3B4 SNRNP70 SNRPC U2AF1 U2AF2
Column: 13059_2019_1869_MOESM2_ESM.xlsx-Spliceosome-dependent_Exons-Factor

Genes (39): DAZAP1 FUS HNRNPA1 HNRNPA2B1 HNRNPC HNRNPF HNRNPH1 HNRNPK HNRNPL HNRNPM HNRNPU KHSRP MBNL1 MBNL2 PCBP1 PCBP2 PTBP1 QKI RBFOX2 RBM15 RBM22 RBM25 RBM39 RBMX SF1 SF3A3 SF3B4 SFPQ SNRNP70 SNRPC SRSF1 SRSF2 SRSF3 SRSF5 SRSF6 SRSF7 SRSF9 U2AF1 U2AF2
Column: 13059_2019_1869_MOESM1_ESM.xlsx-GEO_Number_RNAseq-Splicing_Factors
Caption: or overexpressing individual splicing factors across different cell lines were analyzed [28–43] (Additional file **1**)  Additional file 1: Table S1. GEO number of publicly available large-scale datasets analyzed in this work and siRNA-, AON-, and primer-sequences

Genes (12): FUS HNRNPL HNRNPU KHSRP PCBP1 QKI RBFOX2 RBM22 SRSF1 SRSF7 SRSF9 TRA2A
Column: 13059_2019_1869_MOESM1_ESM.xlsx-GEO_Number_ClIPseq-Note_the_Clip_datasets_corresponding_to_the_same_target_have_been_merged_together_in_the_figure_sup_9

Paper: PMC6883713
